Gene lists read by software from the paper's tables and supplementary files (Rummagene). Names were converted to human gene symbols, whatever the organism studied; row order is not kept.

Genes (22): NFATC2, ISG20, CD4, MASP1, IL23A, CD40LG, IL12RB1, C7, SYK, IL4, CTLA4, IL6, CSF2, C5, IL7R, C8A, CD19, ULBP1, MBL2, IL18R1, CD1D, C6
Column: 42826_2020_77_MOESM2_ESM.docx-0-Gene_symbol
Caption: placenta were highly correlated (Fig. 2b). Specific gene expression result was provided in Table **S2**  Additional file 2: Supplementary table 2. Gene information of systemic immune activation

Paper: PMC7709342
